Paper: PMC12483613
Source: Rummagene, which extracts columns of genes from supplementary tables. Genes are given as human symbols even where the study used another organism, and not in the table's order.

Column: jci-135-188620-s313.xlsx-Figure_3B-Unnamed_7
Genes (47): ATP6V0D1 RPL7A KIAA0930 COL18A1 OAS3 ZSWIM8 LRRC57 TMF1 SOD2 IRF9 EIF3L RPS2 TPP1 GSN GDI2 C2CD5 MAP7D1 RC3H2 TSC22D3 MAML2 PLEKHO2 NCAPD2 AKIRIN2 ARF5 ME2 ENTPD1 EID2 FCMR JAML CNPY3 HNRNPH1 SNX6 VASP COL6A2 ZMIZ2 RPS10 ELF1 TKT CX3CR1 SEC14L1 WBP2 OXR1 NONO UBB DMXL2 UBC ASH1L

Column: jci-135-188620-s313.xlsx-Figure_3C-Unnamed_7
Genes (34): SOAT1 MSL1 PXN MYO15B SLC10A7 ADGRE5 LRRC57 DNAJC9 MYL12B MINK1 CMTM6 MAML2 RUNDC1 SHISA5 PLEKHO2 ARF5 CYRIA FGR NFAM1 ELF1 SEC14L1 AKIRIN2 EID2 ME2 NOP53 DNAJC5 EIF3L SNX6 GPX1 ZBTB7A NOB1 TMEM94 TMF1 SLC25A6

Column: jci-135-188620-s313.xlsx-Figure_3D-Unnamed_7
Genes (35): AKIRIN2 INPP5K SNX6 SEC14L1 PLEKHO2 RPL41 EIF3L PIAS1 WBP2 TNRC6B COL6A2 ZCCHC2 ME2 OAS3 CR1 C11orf21 MAML2 PRPF38B CFLAR NOB1 RUNDC1 EP300 SLC10A7 UBP1 TPP1 RPL9 TEP1 ARF5 NFAM1 ZGPAT ZNF282 FOLR3 RSAD2 ZBTB7A PGM1

Column: jci-135-188620-s313.xlsx-Suppl_Figure_9-Unnamed_2
Genes (42): OSTF1 CNN2 CTSS CANT1 JAML FGR ITGAX PGM1 DYNC1H1 FOLR3 PIK3CD PECAM1 UNC13D PYGL RAP2B MNDA HFE ATP8A1 IL17RA PSEN1 GSN GBF1 CR1 NFAM1 LBR S100A8 CAP1 ADGRE5 FTH1 CMTM6 ALDH3B1 GALNS DNAJC5 RIPOR2 RAB44 GDI2 SYK CTSB PLEKHO2 CXCR1 CCL3L1 CD55

Column: jci-135-188620-s313.xlsx-Suppl_Figure_10A-Unnamed_8; jci-135-188620-s313.xlsx-Suppl_Figure_10B-Unnamed_8; jci-135-188620-s313.xlsx-Suppl_Figure_10C-Unnamed_8; jci-135-188620-s313.xlsx-Suppl_Figure_10D-Unnamed_8
Genes (29): NFAM1 CTSD ITGAX GDI2 KCNAB2 CR1 CTSZ RAP2B RAB44 S100A8 CMTM6 PLEKHO2 FCGR2A FOLR3 ATP8A1 LAIR1 FTH1 PGM1 GSN ADGRE5 HPSE CD55 PECAM1 CNN2 FGR DNAJC5 PSEN1 TSPAN14 SERPINA1

Column: jci-135-188620-s313.xlsx-Suppl_Figure_11A-Unnamed_7
Genes (15): SLC25A6 NFAM1 RBM39 ADGRE5 FKBP8 DNAJC2 C11orf21 DNAJC5 TCOF1 SP140 SLC4A1 JMJD1C STMN1 DMTN CTSB
